Source: Rummagene, which extracts columns of genes from supplementary tables. Genes are given as human symbols even where the study used another organism, and not in the table's order.

Genes (460): SORBS2, DNAH7, TMEM117, OSTF1, PHC2, ANKRD11, ANAPC1, CC2D1B, NCOR2, MAPK6, GALK2, PCDH7, PTPA, MCAM, STATH, PTPRU, CMPK2, UBXN7, EPS15, POU6F2, IL1B, DPP9, GAS2L3, NR1H4, ZNF521, LPIN2, TET3, KIAA2012, TSHR, PAIP2B, SPSB1, JAZF1, STAB1, TAOK3, SOX5, GLDC, OMD, EID1, PLPP3, MSTN, DPY19L1, CADM3, MPPED2, LEMD3, CEP152, RBM15, PRSS27, UNC13C, ANGPTL2, ZNF496, NAXE, CCDC66, F10, ROCK1, EXOC7, MAST4, PELI1, WDR54, CASP10, TP63, LYN, FLRT1, LMX1A, TM4SF19, FAM227B, ZNF362, PTPDC1, HSPBAP1, NANS, GRIN2B, NMRK1, SSBP3, KIAA0319L, MCF2L, MSANTD2, MEAF6, ABHD3, SIPA1L1, SPATA16, ESAM, GOLGA1, TM6SF2, NEUROD1, KCNH7, AXIN1, CSMD3, FBXO11, NOXO1, CHD6, STIP1, TTC31, GPD2, MSRB3, DNASE1L2, CGNL1, STUB1, SLC17A6, ACAP2, SCAI, PLCB1, CSN2, CATSPERT, NME4, LPP, CKMT1A, PDE1C, WDR90, ZC3H6, AKR1B1, GNS, TBL3, HNRNPLL, RGS6, CALD1, LRCH3, NPW, ABCA1, TMEM182, HMGB1, FOXP2, RNF151, MOCOS, ADAMTS17, ZNF200, CFAP58, SLX4IP, STK17A, XXYLT1, ADH5, MEGF9, FGF7, FSIP2, TBX19, TESC, PLCL1, UBE2H, PTPRS, DYSF, GFER, IL1R2, LONP2, FERMT3, ZNF532, FRZB, ROGDI, KCNIP1, DNALI1, WDR24, LURAP1, SOCS6, LAMTOR5, TMOD3, QRSL1, TIPE1, GLDN, RAD54L, GNL2, GPR85, RGS7BP, MYO1E, CC2D1A, A3GALT2, SHC4, SHOC2, JMJD8, CDK13, RUBCN, METAP1, NELL1, CFL2, AAK1, ZMYM6, IPPK, DYNLT2B, SRP54, MCF2L2, RTN4IP1, ELP2, BCAN, KLHL20, ARHGEF12, PML, ZNF598, TPRG1, GNG7, SIAH1, MOGS, ELAVL4, GAS2, LMO3, CKAP2L, WASHC3, DIO2, IQGAP3, TRAF7, ANKRD44, HDAC11, FBXL16, E4F1, FYTTD1, DCAF15, FBXW8, MEFV, NHERF2, C8A, TMEM254, APP, BAZ2B, FRS2, PGPEP1L, MAP9, ARPC5L, MAU2, IL1A, ANTKMT, PODNL1, INO80B, VWDE, KIT, PDE11A, IL1RAP, PRSS22, COL18A1, LBX2, TNFRSF11A, RNF17, TRAM1, LRGUK, TRIM14, DNM3, ZNF500, NLRP3, RALGAPA1, AQP9, RFX1, RNF144A, MKLN1, STXBP5L, RPL18, NRGN, METRN, CRYBG2, CCDC142, SMIM12, UGP2, TMEM207, ADRA2A, GPATCH2L, PGAP6, IARS1, UQCC5, RALGPS1, TXNDC16, TLCD5, STOML1, ASPN, MRPL28, CBS, HMGA2, TFAP2E, RPS20, ADH4, F7, MACROD2, PLAG1, SNIP1, CADPS2, CCDC78, CACNA1A, HAPLN2, SDR16C5, SYNGR3, KDM4C, SLC8A1, ECM2, FRK, MIB1, ME1, ATP8B4, PCYT1A, RHOT2, ATRNL1, SLC16A4, NT5DC2, CASKIN1, CENPP, MRPL39, TP53I11, MFAP1, B3GNT5, GMEB1, CIAO3, CD84, RPS2, NCDN, HECW1, BCKDHB, BBS9, PCID2, SEMA5B, CEP128, CSN1S1, GNPTAB, ZC3H12A, ORC1, PBRM1, SLAMF1, WDR76, CAP2, YTHDF2, IL18R1, SCUBE1, SCAPER, MYO5A, SLC25A21, DNAJC5B, ABCB4, POU2F3, IQCH, CRAT, RSAD2, DLG5, ARMC9, TOX, MAGI3, PPP2R5E, MRPS27, NLGN1, NR6A1, NDUFV3, RHOJ, TMEM237, IL18RAP, KMT2E, NTHL1, OLFML2A, BMPER, NEDD4, PHTF1, WDR4, RASSF3, ENTREP2, GABBR2, ANXA11, USP14, DLGAP3, MSMO1, DOCK4, NABP1, NAP1L1, HAGHL, ECI1, TCF12, CHCHD7, ACKR1, ROPN1, GRAMD2B, SREK1IP1, ZACN, CLN8, ETS1, MLST8, PLAC9, LCP2, LEO1, MYO1B, CROT, TENM3, GJB5, NRG2, KCTD5, PRPF38A, RABGAP1L, FLRT3, RORA, PLEKHA5, MRPL53, VSIG2, IKZF3, B3GALT1, CSMD2, TASP1, SEMA6A, POLR3A, KLHL2, EHBP1, SRP68, KANK1, DRAM1, SPA17, GRIK2, MPP4, MCRIP2, NUP153, FAM8A1, ZNF683, GPATCH4, QSER1, CD36, YAP1, LRRC41, TSC2, SLC49A4, RCSD1, SETBP1, CRYAA, MACROD1, STRC, SUGP1, ZBTB38, DOK6, TMEM38B, CORO2A, MGAT4C, TTC17, CNOT2, RTKN, SFT2D2, ALG10, MYCBP2, NSMCE3, ZNF263, RNF180, RFX7, WBP1, PDIA5, MYDGF, FBLN2, AOX1, DENND1A, MPZL1, VPS13B, NTMT2, CFAP91, PPIP5K1, STPG2, ARPP19, XKR4, TMEM192, PURG, RHBDL1, ASS1, U2AF1, BRICD5, BDNF, FNBP1L, GALR2, DBF4, PCNX1, NRG3, APOB, SMIM22, DECR2, FGF12, PGP, DRC9, SLC40A1, ZFYVE9, CBL, EMCN
Column: 12864_2025_12273_MOESM2_ESM.xlsx-Table_S6-Table_S6_Summary_of_candidate_genes_for_pig_body_size

Genes (441): CDC42EP4, ZMAT4, GPR139, TRPM3, TTC7B, GGACT, CSTF3, NT5C3A, TMEM225B, ANO4, PROS1, ABI2, ABHD3, HRG, KNG1, ATR, MPPED2, ASB7, SCFD1, ZDHHC20, SLC2A4RG, GAPT, NFIB, GPATCH2L, PLK2, RAPH1, NRXN3, CDC50B, FBXO4, KCNIP1, NRG2, MEF2C, NRXN1, SPTBN1, NAA50, CNOT6, ZXDC, NUP43, TP53INP2, RAB4A, ZNF385B, DPP10, DOP1B, POLR2B, RHOV, VEZT, RORA, KIAA0586, IRAK1BP1, ZNF655, TOX3, CCR3, PABPC1, NME7, SLC27A2, BCL2L15, SPATA3, STAM, NKPD1, SV2C, RPF1, INPP4A, SDK2, GABRA5, DNM3, ROBO2, TTC39B, RAB21, MMS22L, SYCP1, GALNTL6, SLC4A1AP, FOXP1, KCNIP4, IARS1, GATA5, TM9SF3, NHLRC3, MAN2B1, BBS9, KHDRBS2, PTCHD4, UROC1, ANKRD44, FRMPD2, FBLN5, ADCY10, TMEM174, LCLAT1, EML4, WASF2, CTDSPL, GABRB1, HIVEP2, PIGU, RTEL1, COL26A1, ARFRP1, WAPL, LRMDA, ASB16, SGCZ, CCNT2, TRPC4, TPRG1, GMPPB, MROH2B, PHKG2, ZBTB46, KDM5A, RELN, GLIS3, CBFB, PRDM11, RNF180, PLAG1, TNFSF15, EXOC6B, JCAD, DPH6, PIK3AP1, ATXN7L3, ZBTB8B, LDB2, PDHA2, ATP5F1A, PPP1R14D, BRD8, PKP2, PLS1, PGBD5, NXPH1, SLC6A5, C7, STOML3, TMEM265, EXOC3L2, ZNF667, LOX, SLC17A8, CRTC1, ALMS1, CHMP4B, PLIN1, OPA3, HDC, RAP1GAP2, GRIK2, CUL3, SESN1, KCNMB4, MYO5A, ZNF169, PLXNA4, FNDC3B, REPS1, PRSS54, WDR83OS, FAM53B, VEGFC, SLC17A5, ITGA8, ZBED8L, POLQ, CNMD, KCNU1, ENTREP2, TRIB3, CFAP91, FAM53C, RTTN, MEIKIN, NAA20, FRMD5, KDM3B, RNF8, PURA, PGM2L1, CDC23, USP7, P4HA3, DCLRE1B, GRWD1, RIN2, FGD6, SLC24A2, MINDY3, DOCK8, UBTFL1, ZNF282, BDH1, CAPRIN2, NCOA6, SCYL2, POU6F2, HADHA, SPESP1, PEX11A, UBE2T, EYA1, CCDC38, GAREM2, LGR6, MAGI1, ALK, STAU2, IP6K1, BICD1, GPC5, CRIPTO, TMEM150C, LRP1B, ATP6V1A, GARIN6, ZGPAT, CFAP263, MAD2L1, ADAMTSL1, RBBP8NL, PUM3, NKAIN2, SORCS1, PPP1R12B, KCNK3, RPP14, RNF123, MAPK8, SENP8, MEIS2, APBA2, MICU2, UBE2W, GRIN2D, SLC41A3, ASTN1, PXK, RAPGEF4, GNAT3, CABLES2, HAUS1, MAST4, CTNNA3, CEP128, GHSR, RAB12, RYBP, HIPK1, USP6NL, MNS1, CETN3, HAL, CHAT, LMBRD1, SLC15A2, LINS1, AMDHD1, DCLK1, ACAD10, EYS, FAM240A, KCNJ14, CA10, NEIL3, TRIP11, AKT3, TMUB2, SUGT1, ESR1, TRPM6, CERS3, GLI3, IL18RAP, MYO9A, ELAPOR2, HADHB, SLC38A12, IGIP, CNTNAP2, SATB2, IL18R1, UFM1, ANTXR1, TNFSF10, PRKCH, GABRG3, LATS1, GRIN2C, KLHL32, ICAM3, GLRA3, GALNT13, BAALC, SPINT1, SAP130, GLCE, ATP6V1E2, EAF2, YEATS4, COL6A6, ENOPH1, SLC30A6, ADGRV1, ZNF462, RHPN2, DOCK3, RRM1, MMD, LIME1, BRINP2, TRAPPC6A, CCSER2, CDH13, G2E3, LRRTM4, PCMT1, SDK1, ABHD4, LMO3, CD96, ZBTB8A, AP4B1, PRIM2, CD36, SRCAP, MSI1, TBL1XR1, ZSWIM4, MRI1, RNF103, UNC5D, TYK2, DBF4, GNG5, CNTN4, ARMC2, TUSC1, SLC12A1, NUP210L, PTPRD, UBE3A, TTC33, SASH1, PRKAA1, WDR93, PCCB, GPATCH1, HERC3, TLL2, HS3ST5, PDLIM5, CELF2, NRG3, KLHL26, TRIM67, CPVL, PCCA, MNAT1, MAP3K19, SKA3, FAM107B, PTPRK, FDXR, ADGB, TBC1D20, DSC1, SCN9A, VPS41, MIB1, PDE4D, NKX6-1, NAALADL2, CEP152, SLC2A13, RC3H2, UBTF, MRPL57, CYTH2, PROSER1, STAG1, TNFRSF6B, RREB1, PHC2, ZCCHC2, COG7, GMDS, PSMD14, AKR1B1, JAZF1, ATP13A3, CCDC68, RWDD1, TRPA1, CSNK2A2, TENM4, SCG5, TOX, SLC18A3, ZNF407, CNBD2, PLCL1, ARNT, EEFSEC, FGF18, ZBTB16, CUL1, VPS8, SKAP1, HHAT, TF, COMMD8, TENM3, CDC25C, ERC2, CSF3R, KCNH5, SPOCK2, ABHD17B, CCDC126, PHACTR1, IFT22, CHCHD7, LCP2, BLOC1S3, RUNDC3B, ANKS1B, TRIO, KIF20A, ZNF599, ABCC4, PDCL, RABGAP1L, PARD3, TMEM67, SPAST, STXBP5L, SIAH1, RBCK1, PPAT, COL19A1, CNTNAP5, HMGN3
Column: 12864_2025_12273_MOESM2_ESM.xlsx-Table_S6-Unnamed_1

Genes (394): METRN, MPG, FAM227B, ZNF484, MYDGF, PGM3, NUP153, INSL6, PSMB7, RAB11FIP3, SDR16C5, CCDC78, NRTN, DNAH7, MANEAL, CELF6, ZNF112, RCSD1, CNTLN, MMP16, PMAIP1, DCDC2B, MAPK8IP3, MRPS15, CD274, GLIS2, SOCS6, PENK, CENPP, EPHA10, SLX4IP, SIPA1L1, RGS11, TSPAN33, ZNF205, UCK2, CSMD3, NDUFB3, NTMT2, ADGRE1, NEDD4, HBQ1, ROGDI, GDF1, GATAD2A, OGN, TELO2, ECM2, CLDN9, CCNF, RAB26, CERS1, KLHDC10, CRAMP1, ZG16B, MTF1, PPIL3, CPE, TKTL2, IGFALS, DENND5B, ROCK1, KCNN1, EIF3I, STX17, DOCK2, IQCC, UNKL, AXIN1, PGPEP1L, SLC8A1, IFT140, GREM1, TADA1, TMEM202, HBZ, BOD1, HAGHL, TMEM204, ZNF277, CDKN2A, MYCBP2, MOS, PRTG, SSTR1, CALD1, CLEC4E, HSPBAP1, ADCY9, RPS20, TAOK3, PPP2R5E, BICD2, WNK2, JAK2, CCDC28B, DEF8, C1QTNF8, RHOT2, ASS1, OSCP1, PGAP6, HAPLN4, BICDL2, RPS29, SYDE1, ASIC5, FGD3, ZNF532, CCDC154, PRR22, FAF1, CKAP2L, RSPO1, PLPPR1, MMP25, ILDR2, TM6SF2, FLYWCH1, CASP8, SPIDR, EXOC2, IL1A, SPRED1, DUS3L, PDIA2, TOX, STK39, CLCN7, ARF6, SLC24A2, SMIM22, TPPP, MAP9, FANCA, PYGO1, RPUSD1, TNFRSF12A, SF3B1, PPP1R1C, MCRIP2, SUGP1, CALCRL, ORMDL1, SLAIN2, GOLGA1, TRIP13, PDGFC, XIRP2, SLC12A7, LRFN5, RNF180, THOC6, SPIRE2, KCTD5, ATP6V0C, FSIP2, ARRDC2, CEP128, FMN1, FSTL5, DNAJC10, DYSF, IARS1, ALDH1A2, DRAM1, ZNF213, KREMEN2, FGD4, PDPK1, NAA60, PDZD8, PHC2, CHPT1, KDR, PTCD2, SORL1, ASNSD1, DECR2, SOX8, GNA11, GNG7, SYT10, CDCA8, INPP5B, CDKN2B, NPRL3, MRPS27, FLYWCH2, PDE4D, DNAAF4, CUL4A, CACNA2D3, HCFC1R1, UPF1, BAIAP3, WDR90, GNPTAB, OSTF1, GALK2, CCDC126, SFT2D2, TBX19, RNPS1, FSHB, COPE, FGF7, TMCO1, CLDN6, DPP9, PRSS33, SH3GLB2, ZNF638, PIGQ, HOMER3, RASAL2, ABCA1, RALGAPA1, MYO1B, CHCHD7, CD36, ANAPC1, AMDHD2, DPH6, AFG1L, CHTF18, VPS9D1, MEIOB, AP5M1, ABCA3, DOP1A, TCF25, KPNA6, GLDN, TFAP4, DPY19L2, ZNF597, NIF3L1, TXLNA, CACNA1H, RFX7, AP3S2, DCC, EYA3, TLE5, TNPO3, F10, SLC25A40, TMEM234, SSTR5, TIPE1, ORC2, TSSK6, ZNF148, CATSPERD, CAPN15, HBM, USP14, CYP4F2, GNAT3, WFIKKN1, SHOC2, MC1R, SCN3A, ANTKMT, BRD9, ZNF366, NR6A1, ZFYVE9, GMNC, GREB1L, CSF3R, ERC2, CRYL1, CDK13, NCAN, IFT38, JPT2, TRPM6, NDUFA13, CIAO3, NUP188, GALNT13, LMF1, FAM234A, PAQR4, ZNF276, MAU2, ATP13A3, RHBDF1, PKMYT1, GNPTG, GNG13, SPDL1, ABCB1, ARIH1, DIRAS1, ARHGDIG, RWDD2A, OMD, CPA5, PHLDA1, NME4, LYN, NKD2, PLAG1, IL1B, TMA16, LMX1A, PDE1A, PKD1, YRDC, LRR1, TSR3, DDX49, SLC49A4, TMEM207, BBS9, KLHL2, CYP19A1, HGF, MIPOL1, YJEFN3, MNS1, PRR35, APOD, NELL2, UBE2I, HEXA, FBXL16, CASP10, KCNB2, KCTD18, ZSCAN10, NTN3, DBF4, PTX4, GPD2, TBC1D24, BCL2, PMS1, NMRK1, TMEM39B, HAGH, AQP9, PPP1R2, ACAP2, MAP1B, CFLAR, LUC7L, SYCP3, TMCO5A, MSMO1, TIPRL, MPZL1, PRSS27, PRSS22, KLF13, CPA4, CARNMT1, SGO2, RAB40C, LRMDA, PCID2, TRAF7, IPPK, DSCAM, IGF1R, SRL, METTL26, LRRC49, NLRP3, SLC39A3, CCDC124, HS3ST6, PDSS2, TLN2, CSMD2, NOL8, MRPL28, ADAMTS20, FNDC3B, PTPRS, CHD6, PAK2, LTBP2, ASPN, WASHC3, CASP14, LPCAT1, ZNF500, SOX5, RGS6, SCAI
Column: 12864_2025_12273_MOESM2_ESM.xlsx-Table_S6-Unnamed_2

Genes (357): IPO8, MC3R, STX17, RPL26L1, FGF12, LTBP2, TMEM8B, TSPEAR, TRAK2, CACNA1S, COP1, DPF3, CCDC148, CEBPB, CASP8, DCC, CACNA2D1, TAF4B, SORD, STK17B, GP5, BMPER, VKORC1L1, HYCC2, TBC1D21, XPO4, RAD21, MAP1B, JARID2, RNF182, NR5A1, PRDM7, VPS13C, ESCO1, CAMSAP2, DMXL2, IGF2R, STXBP5, CLEC3A, TGS1, ELAPOR2, SPG11, TMEM192, NEDD4L, CELF2, FBXL20, CATSPERT, SYT6, SERPINB7, SPIRE2, TMEM9, GJB2, NIF3L1, POLQ, CLK1, KCNQ1, BLTP3B, PPP1R2, ACYP1, PDGFRA, KLHL20, KCNMB3, NR4A2, RFX2, GPR161, CASP10, ACSBG2, MYO1G, TNFSF4, GLRB, SPAG8, RCL1, TNFRSF11A, MYO5A, APBA2, UTP20, KCNJ3, RANBP17, NDUFV3, PSPC1, GREB1L, INVS, DCP1B, ASCL5, SPATS2L, ATP8B4, NCAM1, OTUD7A, SORCS3, IL33, LCORL, PKP4, GUCY1B1, ZC2HC1C, NRROS, NPR2, HINT2, RANBP3, DCAF6, CENPL, ACTC1, RUNDC3B, LYN, HRCT1, FAM221B, NAPEPLD, AGO3, ALDH6A1, ARMC10, NUDCD3, MIB1, AUH, LRRC15, ATP13A3, PRORP, HSD11B1L, CYLC2, TOX, IGFN1, GLI3, WWOX, NSMCE3, ADTRP, MORC3, CAPS, SLC5A8, U2AF1, TIPRL, RALGPS2, ZNF770, ZCCHC24, MAPKAP1, DOP1B, MAGI2, TAL2, FKTN, RFX3, ZNF800, AOX1, RUBCN, MPP4, SC5D, SNRPD1, MBD2, GNPTAB, POU6F2, MSX2, MPC2, LATS2, HSPA5, TPD52L3, LAMA3, LIN52, SATB2, PDE1C, GRIK3, UBAP1L, PML, GAPVD1, FBXW11, IGF1, NDUFA11, CCDC127, CATSPERD, SGO2, LEO1, PLEKHG4B, NEK9, ERGIC1, CPE, KIAA2012, KCTD18, CDK12, PRDX6, NR6A1, LRRIQ1, MICU2, ANTXR1, HTR3B, GPCPD1, TMEM243, ESRRB, PCSK6, ARPP19, MRPS27, PLAAT1, SEMA3C, DEF8, LONP1, PLPPR1, TRPM7, PLCL1, GRM3, DMTF1, WASHC3, STRADB, CEP128, PARPBP, STXBP5L, GABRP, TMEM68, PIGBOS1, ZBTB37, OSR1, GJD2, ACOXL, DTNBP1, BBS4, SPDL1, SND1, RALA, CCDC186, PDCD7, GLDN, CPEB4, SERPINB5, TMED10, GABBR2, PIGB, PSMA8, FLACC1, HTR3A, GUCY1A1, LRRC14B, CFLAR, RBFOX1, DRC4, POLR3A, ABHD3, MIA2, REC114, BZW1, ATP6V0E1, PELP1, SH3PXD2B, KMT2C, PARP4, ATP13A4, TMEM237, BBOF1, RAB27A, AQR, ABCB1, ATP12A, PTCD2, YAE1, ZNF280D, CLDN25, VPS9D1, RECK, TMEM212, ALS2, MXI1, SPIC, ACTR6, GJA3, FMN1, ZNF521, TYW5, MPHOSPH8, LRRC17, PPIL3, COLEC12, RNF152, TP63, NCAPG, ORC2, CCPG1, AK3, UNC13C, CLPX, BBS9, CSMD3, KDM4C, AGBL4, ANKS1B, TPRG1, BCL2L11, GABRB1, ZNF276, FANCA, PURB, USP50, STK10, CRYL1, FNDC3B, USP28, ALPK2, APOD, RPS24, TMPRSS12, PHLPP1, EIF3H, ROCK1, NRXN3, FMNL2, EIF2B2, CDK15, EIF3J, DNAAF4, NUP37, SLC22A1, PAPPA2, SLC6A15, TDRD5, DRAM1, MAIP1, LIPC, GALNT13, RABEPK, ANGPTL1, STC2, CLDN1, ZNF532, ASTN1, ZMYM2, ISLR2, ATP13A5, ENTREP2, SIX1, LOXL1, P3H2, FBXL13, CBS, AQP9, RORA, NPC1L1, DARS2, SLC12A8, DOCK2, DNAH7, GPD2, DSCAM, ADAMTS17, PKM, CBR3, KALRN, DBNDD1, ERP44, ZW10, TMEM117, GRAMD2A, AHRR, INSYN2B, PDCD6, GREM1, SDHA, UHRF2, DUOX2, RPL36, FAM185A, CDC37L1, SYCP3, C2CD4B, RABGAP1L, PLD1, SEMA3A
Column: 12864_2025_12273_MOESM2_ESM.xlsx-Table_S6-Unnamed_3

Genes (374): POLR2M, CCDC178, SNX3, CDAN1, DPY19L4, ILDR1, BCL2L12, HYCC1, LPIN3, JAK2, SHC4, SCAF1, CYSLTR2, PDE4D, CNTN5, DAB2IP, CCDC148, KIF15, EPB41L2, ANTKMT, RALGPS1, AP3B1, CCDC78, RFX5, PAPSS1, IYD, PHLDB2, DSCAM, ARHGAP5, COL8A1, UNC79, NOVA1, SNU13, COL6A5, SOCS6, GPR33, USP45, ENTREP2, SUCLG1, SLC7A14, LRRC7, MDGA2, NMRK1, DISP1, PLXND1, TNIK, LY9, ELL2, ZMYM4, PCDH7, NEBL, FANCM, INTS13, USP36, CCNC, ALK, ATP6V1H, CCDC83, DPP10, STUB1, DNM2, RHBDL1, UBE2W, ANXA11, SGCD, KIAA1143, PPP2R1B, EEA1, EPB41L4A, GALNTL6, RAB7A, KLHL1, TENM2, ATP2B2, RFX3, TTC29, FBXO32, C1QTNF5, NRG1, HAGHL, SETBP1, PRR12, NEMP2, DPYD, PRPF39, TFAP2E, ASCC1, YAP1, SLC8A1, METRN, SFXN1, NTM, PTPRM, NCOA1, PGAP1, APP, PCDH15, DLGAP1, FAM110B, CYP26A1, RPN1, TTC39C, PLEKHG7, PLEKHS1, RPL22L1, BCL2, ITPR2, SCAI, SNX9, GRIK1, LYPD6B, STOML3, DMBX1, CNBP, SLC35F4, PDE11A, AIG1, TENM3, RAMP1, CABLES1, SLC25A33, ALMS1, NDUFAF2, ZMYND11, PTPRD, ANKAR, NR5A1, ASNSD1, GPD2, STARD13, MEGF11, YEATS4, GAS2L3, MTF1, MANEAL, RGL1, PPP2R2A, ZMIZ1, DLEU7, RAP1GAP2, ST6GALNAC6, SAMD4B, MEI1, SEMA3A, CASP7, GHSR, TRPM6, ABCB1, ZNF662, CIAO3, PRMT1, CWF19L2, MCAM, KDM4C, FAM184A, KLHL7, LAMA3, WNT7A, ACAD9, GOLGA1, RHOT2, RHOA, TRH, FAM216B, DENND1A, ARHGAP24, CNOT2, NPAS2, JMJD6, PCDH9, CARNMT1, ZNF263, CFAP91, CNTNAP1, ZBTB35, GABRB2, ACSL6, AMT, NR2E1, CTNND2, SOX5, NSMCE3, EYA1, CLSTN2, WRN, TMED1, LRRTM4, ARPC5L, TCTA, FGD3, SPSB4, EIF5A2, EYA3, ATG3, CFAP92, TOGARAM1, MAPKAP1, GARNL3, MEFV, FLI1, PI4KB, FSTL1, SH3GL3, MS4A4A, MAPK8, CAPN15, EID1, CMYA5, KANSL2, NHLRC3, INSL6, IRF3, RMND5A, LYN, VPS13B, WDR90, NAT8, ESRP1, METTL23, OLFML2A, TTBK2, DDIT4L, CCNJ, EMILIN3, DENND4C, ASPH, CLRN1, PDE6C, ZFP36, PAF1, SLC12A6, LDLRAD4, WDR24, DGKG, TMEM182, NPR3, SLC38A6, CHD6, NOX5, RAB11FIP3, METTL25, COQ3, PICALM, MNAT1, ENG, PROSER1, MFSD11, GAPVD1, DCC, SRGAP1, ADGRD2, NCALD, KATNAL1, MYO9A, PSMB7, CDK5RAP2, FBXL16, AK1, MIB1, FASTKD5, ABHD3, PBX3, CSMD2, PIK3CB, TMTC2, MAPK4, CYTH1, CNR1, RAP2A, MXRA7, KANSL1, MED29, UBOX5, AASDHPPT, HIBCH, HYAL4, JMJD8, TRMT5, ITFG1, CD244, SUDS3, ZSWIM4, TMEM131, EPHA10, TET3, PSMB2, TRAK2, FAM76A, NR6A1, SMIM15, TBL1XR1, CC2D2B, SNTB1, PTBP2, RSPH14, NETO1, GABRB1, CCR10, RRAS, ZNF200, PLEKHG2, EIF4G3, GAS7, MCRIP2, TMEM254, SLC15A2, NIM1K, SFXN2, STX12, GNPTAB, NR1H4, GNAZ, CD8A, MED18, PNISR, COL24A1, PDIA4, NABP1, SRSF2, ZNF804B, AGBL1, DIP2C, CEP63, KCNAB1, CSMD3, BORCS7, ZNRF3, KIAA1671, MEIKIN, PLCXD2, PAIP2B, CNBD2, STX8, BMPR1B, ELMO1, SSR3, ANKRD44, PLEKHH3, ERICH3, CPNE8, NEGR1, TMEM201, SELENBP1, STXBP6, HMCN1, NKAIN3, CYP17A1, TRPM3, RBSN, YRDC, KCNA3, ABCA12, PLAC9, WBP1L, CBL, FNDC3B, EZH1, SEMA3D, ALG9, SCUBE1, NCKAP5, SUGCT, KATNIP, DYM, TRIB1, MYZAP, SLC14A2, PALM2AKAP2, FGFR1OP2, SPACA1, BTLA, SCGB1A1, RNF26, ANAPC13
Column: 12864_2025_12273_MOESM2_ESM.xlsx-Table_S7-Table_S7_Summary_of_candidate_genes_for_pig_high-altitude_adaptability

Genes (587): BSN, NHLRC3, CDC42, NCOA6, CENPP, SARM1, VTN, RFC3, RRN3, CD69, TCEA3, TRDN, GTF2A1, PLCL1, MON2, PLCXD3, UNC5A, RGS14, GBA1, AACS, RLN3, NPRL3, KASH5, MC5R, CAMK2G, NDST2, PCNX2, COL24A1, MAPK8, PPARG, UBQLN4, ADARB2, UNC5C, KLHL32, WBP1L, CELF2, ZEB1, KIRREL3, MMP28, WASHC4, MDGA2, PHLPP1, MYH7B, MAD2L1, APPL2, GDPGP1, CCL21, BEND4, SOX10, ROR1, PAX2, TSNAXIP1, KIAA0232, SLC39A2, ARPIN, FOXP4, NXPH1, SYNE1, SLC13A2, RAD51B, POLR1B, CDK15, HRG, SPAG1, CFAP61, MARCO, COMMD7, ZFAND5, DCLK1, GATAD2A, IYD, RASL10B, IFT22, GRAMD1A, CIMAP1A, EXOC2, EFNA4, CELSR3, SLC27A1, ZCCHC14, PTPRA, RCC1L, TMEM221, NAALADL2, RGS12, PLCG1, STARD13, SEMA4B, DCST1, ST8SIA5, TLL1, BAZ2B, PDE3A, HS6ST1, ASAP3, PCSK5, NRG3, SNU13, NUP210, EYS, PALM3, CDHR3, YEATS4, APBA1, ELAPOR2, TSSK2, NSD1, TSSK6, LENG1, MEIS1, LYPD4, MAP3K21, CSMD2, FYTTD1, TAF3, RIMS2, AHCTF1, WNT6, PSME1, COG3, THAP11, PDE12, LCORL, DKKL1, RFX2, CNOT1, GALNT7, TMEM131, CILP2, PRPF31, BCCIP, RASSF8, SPATA4, RSBN1L, DCST2, RBM47, CHCHD1, UIMC1, ASIC4, PIKFYVE, NDUFA3, HYDIN, PDXDC1, CHPF, CABIN1, MGMT, EI24, RAB25, ASB5, PTPRM, ACCSL, PTPRD, FGF12, CALU, STX17, EEFSEC, RGL1, CYP17A1, SLC7A14, PCLO, DIAPH3, PSD3, ESRRB, PRELID1, HELZ, ZBTB18, ARID4B, UBE2L3, LPP, LDLRAD3, METTL17, NAV1, RPS19, BPGM, SETD6, CACNG2, CUL3, SLC5A1, REPS1, FGF18, MAGI1, HERC4, DGKQ, TEAD2, WDR93, RHOH, EIF3L, ASCC3, IRX3, RASSF5, B3GAT3, AOAH, HPN, RYR2, KLHL1, WWP2, RUBCN, NFASC, ICAM3, APOBEC4, TFPT, FAT3, EPHB1, IL27RA, ADK, CRHR1, SYTL2, AP3S2, SCN1B, NEGR1, DIAPH1, POFUT4, FRMPD2, CTDSPL, SKA2, SYN2, TMEM175, EPHA7, NRL, BORCS7, ESS2, ZMIZ1, ERBB4, GRIK2, OTUD7A, LAMTOR2, TRIM37, CRISPLD1, CIP2A, TMEM60, ENTREP2, UBE2E2, MMS22L, SCN9A, NCKIPSD, HADH, SIRT3, TARM1, QRICH1, VPS35, DENND1A, STAG1, MECOM, MSANTD1, PGGHG, PALLD, YDJC, TPBG, USP32, NMRAL1, XPR1, PPP1R3C, ZNF438, KAT6B, DICER1, SCFD1, GRIN2B, SATB2, KCNMA1, PHTF2, TMEM198, PGR, MME, ZNF618, VPS8, VPS13C, BRAP, TLK1, ABCA4, DHX32, DLGAP5, CLRN1, PARD3B, SLC24A1, INSC, NXNL1, TYK2, SYNE2, TENM2, NME7, OPA3, GYG1, RTN3, SDF2L1, NLRP6, TMEM116, ZC3H15, MISP3, IRAK1BP1, CACNA1C, DCAF11, SLC6A5, AKR1B1, GATA3, PTPRQ, SCAMP3, DYNC2H1, GALNT17, ZSWIM8, UBE2R2, CFAP97, HMGN3, FREM1, MEX3A, TPST2, ACSBG2, ICE2, SACK1F, ULK4, USP34, DNAH12, FER1L6, OCA2, TMEM267, BMP5, TP53INP2, CACNB4, TMTC3, RNLS, DAPK1, DZIP3, DSTYK, FCHO2, CACNG6, LMBRD1, CCL28, ELP1, RNF103, NKPD1, ZRANB2, PUM3, INTS5, ERICH6B, EIF2D, MVB12A, SAP130, DLEC1, MICALL1, HDAC3, GSC2, HECTD2, ZDHHC23, CASTOR2, PSME2, PTPRK, CSRNP3, GARIN1B, ZBTB7B, CENPT, LRRC3B, OSCAR, SLC39A11, TOGARAM2, ZNF667, ARMC2, MEIS2, CADPS, ALOX5, PEX11A, KLHL3, DNAJA3, RERE, GOPC, WRN, CLDN14, DMRTC2, TSSK1B, ENTREP3, HCN3, RAP1GAP2, NDUFS4, PSMD7, ACCS, TBL1XR1, SIPA1L3, NSMCE1, CIB1, NRXN1, LMAN2, ADAMTSL3, FBXL12, HLTF, STOX2, EXOC6B, HACE1, BYSL, RFT1, EPAS1, ADGRB3, CYRIB, CNTN5, SBF2, PITPNM3, MSI1, CCDC191, BET1L, GABRG3, HTT, MYO3B, NDUFA13, PSMD13, ZCCHC24, DGCR2, GANAB, SLC26A6, NDRG4, CNOT3, PRKG1, PIGU, AQP3, UNC119, TP63, TTL, CAPRIN1, FSTL4, TRPM3, KCTD1, UBASH3B, FAM174A, PPP1R36, SRCAP, NTAN1, CER1, GRAMD1C, TMEM89, SAMD1, TDRD3, CEP120, ADO, TMCO4, RBM33, PGBD5, CNTN3, SOX17, ZNF407, CLK2, EMC9, PCK2, TREM1, CCDC83, CHMP3, NGRN, KNG1, SPATA31F1, ANKS1B, HK3, LHFPL6, TRPC4AP, RHBDF1, WNT10A, HDAC5, ZFAND6, UBXN1, EPB41L4A, LRRTM4, LRP1B, TREML2, RORA, GAS2L2, RNMT, EXOC3L2, RYR3, PRKAG2, JADE1, PIGS, CTNNA1, EPHA6, ARPC5, CTNND2, DOCK3, EDC4, GNB4, CSKMT, MTMR3, TFAP2B, NAT10, PRRC2B, SEC24D, STXBP5L, KCNH5, BOC, AFF3, CCND3, GAK, POLR2F, MXD3, FNDC3B, SLC46A1, DCBLD1, OBSL1, LYST, BLOC1S3, EGR2, RAB24, TLN2, WDR17, PTPRT, PLIN1, LINGO2, APBA2, SLC4A10, OGN, RBM7, ARL5A, YJEFN3, ABLIM3, UBTFL1, UROS, TMC1, CEP290, DGKG, CNTNAP2, RIC8A, TRAF3IP2, LNPEP, TRAPPC6A, USP19, GREM1, UBL5, ADAMTS5, ANPEP, ATXN7L1, CASP1, ZNF582, G2E3, PIN1, ZHX3, MPG, HIVEP3, DNAH11, CDH23, RALYL, FITM1, RGS22, ADAM15, DYM, TENM4, LAMB2, SLC25A1, RPS6KA2, SCMH1, ERC1, COPG2, HS3ST5, COL19A1, OLFM2, OLA1, RREB1, ASB16, ETFA, BICD1, FBXO31, NUTF2, PHKG2, FOXN1, FMN1, PRKACA, ATRNL1, INTS14, TRHDE, MACROD2, DNAH14, CTNNAL1, RASGRF1, CACNA1H, SUSD2, LHFPL3, MEI1, SUPT3H, COL26A1, TNRC6B, CELF4, MFN1, TSGA10, NOL6, ANK3, SGCZ, ALDOC, CGNL1, TMEM265, TF, DLGAP4, MYO5A, NUP214, GARIN6, PDE4D, STT3A
Column: 12864_2025_12273_MOESM2_ESM.xlsx-Table_S7-Unnamed_1

Genes (370): GARNL3, SLC60A2, CRACD, CDH18, COL3A1, GHSR, TFPI, REG3G, NKAIN2, FIG4, TLK1, ZNF292, SIX1, PPP1R1C, TSKS, GFM1, CCNC, MYH2, CCDC178, ANTXR2, NAT8, GPNMB, ADARB2, ADGRL1, GORASP2, SLC38A6, PIGN, KIF15, YEATS2, SLC40A1, PBX3, NMRK1, CNBD1, CD200R1L, SLC7A13, MSX2, FBXW8, TOX, CPT1C, RPL13, ZNF140, ACSBG2, GNGT1, TCF12, IFT38, PRR12, POLE4, TRPM6, MAPKAP1, NOTCH3, PPP1R2, OLFML2A, PPID, MFSD6, NOL4L, ZCCHC8, TSLIG1, LRRTM4, SNAPC1, EPHB1, DAZAP1, DBF4, SLC9A2, PDE7A, SYNC, WDR49, MYBPC1, GULP1, MSTN, PLCE1, GALNT3, EID1, HMGA1, RABGAP1, STRBP, FNDC3B, SHC4, NR5A1, KIAA1143, EEA1, GJB7, RPRD1A, TADA2A, INSL6, RPS15, TMEFF2, NOSIP, COL5A2, KREMEN1, TENM3, RSPO3, ADAMTSL5, RFX2, FEZ1, PDE1A, SIX6, RNF103, PMS1, ATG3, IFT57, CARM1, GALNT13, GRM6, AFG1L, ZNF597, ETFDH, PDCL, WNK2, NEK6, MRO, ERICH2, DNAH7, ANKRD11, MXD1, MYH1, YTHDF2, INPP5B, SPAG16, RAB8A, GPR21, ZBTB6, ZNF84, ASPRV1, PRKACA, RALGPS1, FMNL2, LRRC49, SLC25A41, CTDP1, KCNB2, SLC35A5, AP2A1, PCBP1, RPS10, TET3, KHSRP, ASF1B, PPM1B, ACAP2, SULF1, CALCRL, KDM4C, PRKCI, MEX3D, CSMD3, TRPC1, NUDT3, GAPVD1, APC2, DHX36, STRADB, SIK3, TMEM116, DIPK1C, ASS1, RSRC2, CTNNA2, NAB1, CYP4F2, HECW2, CNDP2, TTBK2, SUCLG1, MYH4, DCC, ASNSD1, ARHGEF10L, ARB2A, CARNMT1, GPR149, MSRB3, ZNF317, OSTF1, ECT2, HIBCH, RNF212B, CLSTN2, PLS1, SYDE1, KCNAB1, ADM5, TNFSF10, MORC2, ORMDL1, GIN1, NR1H4, SLC24A2, LMAN1, PRMT1, ERICH6, GOLIM4, NUP42, FABP1, USP45, NCEH1, KNTC1, MDGA2, TMEM38B, DPEP1, KIF18A, HYCC1, PICALM, YIPF2, GMEB1, NAGK, DYM, SCAI, CMYA5, BMPR1B, NR6A1, JAK2, SMYD1, FUZ, SIRT1, MGAT4A, CNR1, PTX3, PAIP2B, RFX4, RABEPK, SLC15A2, MAPK4, PPM1A, PSMB7, FANCM, NAA60, IGF2BP3, SERPINI2, ABHD3, DYSF, SELENOT, ALMS1, IRF3, VPS13B, YAP1, RIC8B, GRM4, NOVA1, TFEC, PNISR, KLHL7, DENND1A, PNKP, RBBP4, SIX4, TPM4, PPM1D, TNIK, MTF1, CNST, PRRG2, RELCH, SPACA1, ZNF638, COMMD7, SPG7, REEP6, MED25, CLRN1, BTLA, METTL15, PCBP3, MALSU1, SETBP1, FSTL1, RNGTT, ZNF407, DNAJC12, GTF2F1, PPIP5K2, REV3L, PPP6C, APOD, KDM1A, BCAS3, TFB2M, ACACA, TRMT5, PHC3, DGKG, FRMD6, MYO1B, GRIK2, TFDP2, CNTN5, TBL1XR1, VWC2L, HIF1A, CD274, WDR75, ITGB8, SMTN, ANKAR, MYO1H, NCOA1, COQ3, SPATA33, INPP1, TIMM29, MNAT1, SLC16A10, ZNRF3, SCAF1, HRK, ADGRD2, MIS18BP1, GOLGA1, PRKD1, BCL2L12, SSR3, BHLHE22, CHMP1A, DNMT3B, TCF3, DNAJC10, POU5F2, PCSK5, TRAK2, CDAN1, NETO1, SLC25A40, LUZP1, PTPRD, LRRIQ3, TRIM58, NRIP1, GRP, PKHD1L1, RRAS, CPNE7, SEC11C, EAF2, ERP29, PLK5, CPLX4, IQCB1, MITF, NAA25, AASDH, HACL2, EPB41L2, GAS2L3, PCSK4, MLF1, CDK19, SLC14A2, VEPH1, RXFP1, GLS, CEP63, MAPK6, PTOV1, SP5, ARHGEF33, BACH2, SMIM8, ACTR2, MBD3, ANAPC13, ADH1C, ASXL1, FOXN4, NEMP2, LXN, NLGN1, OSGEPL1, PSPN, FAXC, ANKRD44, RC3H2
Column: 12864_2025_12273_MOESM2_ESM.xlsx-Table_S7-Unnamed_2

Genes (581): GEMIN7, SAMD11, CHID1, PRSS33, NAALADL2, PHF3, INPP4B, EIF4G3, DECR2, KCNB2, ERCC2, CKM, NOXO1, RBBP4, IFNL3, CASKIN1, RIC1, SCUBE2, IZUMO2, CHTF18, FRMD6, RPL13A, UPB1, FGD3, TMEM39B, CLPTM1, DDA1, CDKN2B, DEDD2, ANKRD11, GRIN2A, CNTN5, SPIDR, STAT6, TRPV4, FBXW8, IGF2BP3, IL4I1, AKT1S1, TCTN3, MTERF1, HBQ1, UBE2I, IFT38, TBC1D17, SEMA6D, CC2D1A, MEGF8, PRDM16, NCEH1, PRR35, CCDC91, ENKUR, OSBP2, RCN3, EWSR1, DNAJA3, TFB2M, LRFN1, SERP1, GALNS, CCDC78, NOL8, IPPK, SPIRE2, PAK2, SLC25A40, BRICD5, NOC2L, ERF, SUDS3, CD48, RAB39A, AGRN, LRRC75B, IGF1R, HMOX2, EXOC3L2, PPP1R13L, UBALD1, JMJD8, EIF4A3, PDIA2, ZNF526, TMEM234, ERMP1, PMS1, NTHL1, DCAF1, ISG15, LMAN1, MORC2, ENTPD1, NFIX, POLR2D, ZNF428, DCDC2B, ZFAND3, TRPM4, ANO8, ASNSD1, LRP1, HRAS, MCRIP2, HHEX, PIH1D1, TNFRSF12A, IRGC, MRPL28, ZNF263, HAO2, KLC3, PRAME, OSTF1, ZNF473, TRPM3, TARBP1, KCTD5, SYCN, SSTR5, AP1B1, B3GALT1, CACNA1A, PPID, STAC3, CCDC39, ANTKMT, MRPS34, NPRL3, CDKN2A, CUL5, CCDC157, BNIP2, KLHL7, DLL3, PKD1, NUP62, CPT1C, SLC1A1, RNF214, SYNC, MGRN1, AXIN1, ECM2, CEACAM18, WFIKKN1, RNF185, GGT1, PDS5A, F10, EYA3, C1QTNF8, UTS2R, DCAF15, RELB, MMP25, PIGQ, FAM234A, RGS11, CLDN6, PTX4, KCNQ2, CCDC28B, FSTL5, PODNL1, STUB1, HBZ, HAGHL, BICD2, EMID1, ZNF638, RAB11FIP3, THOC6, CIMAP1D, DIAPH3, ZBTB45, OTOL1, RNF151, SLC2A5, CAPN15, GTPBP3, APOD, PCID2, AP2A1, KLHL18, SPSB3, ZNF446, CCDC7, CSN1S1, MLST8, PRSS27, AMMECR1L, ARRDC2, TEPSIN, RHBDL1, OSGEPL1, ARHGDIG, DNAJC13, PHF24, TRMT1, WARS2, GUCD1, SHOC2, COXFA4L2, PANK4, OGN, OGFOD3, IRGQ, PTH2, ECT2, ARHGEF1, PLA2G3, RIPK2, ADCY9, CARNMT1, ABCA12, RDX, PGAP6, SLC17A7, HBM, NDUFAF8, ATP6V0C, NUBP2, BLOC1S3, IGSF23, GLIS3, SLC40A1, ZNF296, JPT2, ZNF205, RFX1, FCGRT, RNPS1, WWP2, SLC26A11, GAS2L1, C2CD4C, SFI1, KLK14, APOC4, PIK3IP1, CLGN, ITGA11, MSTN, SLAIN2, SIGLEC11, TTC14, ETV5, SHC2, TMEM204, TBC1D10A, RNH1, IFT140, MYH14, HDAC9, PAFAH1B3, RAB40C, RPS11, BCL2L12, SEC14L2, NKPD1, PINLYP, LGALS13, UBE2M, CDC42, CBLB, KIF11, WDR33, VLDLR, CRAMP1, TCF3, TNFSF10, ALDH16A1, WDR75, CDIP1, PLVAP, OMD, DNASE1L2, RPL3L, METTL26, HOPX, HEXD, E4F1, MARK4, CIAO3, PRIM1, SRRM2, SLC2A7, PRSS22, RAB26, ANKAR, RASL10A, CNST, LUZP1, SELENOV, ZNF597, GLIS2, GLB1L3, ERCC1, TMEM145, DIPK1C, GBE1, PNKP, WDR90, POLR1G, MEFV, TCF25, RBM46, CIC, LEUTX, TRAF7, RXFP1, ABCA3, RHBDD3, FLYWCH2, GPR149, SPRY1, GGT5, KCTD20, WNT4, KCNN1, WDR24, PTDSS2, ADO, RLN3, NEO1, TAOK3, LUC7L, SLC60A2, SHANK1, HAGH, EIF2A, KLHL17, PPP1R37, UNKL, CARD14, LYL1, NLRC3, TSLIG1, RBFOX1, ERICH6, UBE2K, NDUFS4, ACAP2, DBF4, PDGFA, CREBBP, PALS1, ZNF576, GTF2A2, NKAIN2, TBL3, CSN2, PRR14L, MEIOB, DNAJB5, CUL4A, HP1BP3, HACD2, RNF215, EIF3I, IER2, PLCH2, EIF4E, ASPN, IL12RB1, ASS1, PRR27, GNG13, SYNGR3, GRM4, STATH, IKZF4, RHOT2, CIT, ZSCAN10, ETFDH, DNASE1, ERC1, RPS26, CADM4, PPP1R2, MTMR3, DUSP18, NCCRP1, NAA60, NDUFB10, EGR2, NHERF2, SLC24A2, TRAPPC6A, LIMK2, SMTN, IARS1, NACC1, FEM1B, NTN3, KPNA6, CNR1, CHRNA4, CEACAM19, WDR7, MGAT4D, NMRAL1, MALSU1, CCNF, PDPK1, SFT2D2, PTP4A2, BAIAP3, ATF5, SELENOM, SUSD2, TSC2, DGKG, SYT16, MSRB1, BDP1, NEMP1, HINT3, SCAF1, ABCB1, APOE, PRRG2, HEXA, CLCN7, UNC13C, ZG16B, BACE1, RYK, THNSL1, TOMM7, NPFFR2, BST2, AP2A2, NAB2, PLCH1, RPS2, KIF20B, PRR12, CTU1, INPP5J, APOC2, TTBK2, XRCC1, MAPK8IP3, TBC1D24, PRR19, DENND5A, TRAPPC2L, NME4, PTOV1, GYPA, FNDC3B, MC1R, GFER, ELOVL7, TELO2, AMDHD2, CYB5A, SPMAP2L, SLC27A5, ZNF575, STK38, PHC3, TGFBR1, RPUSD1, FUZ, ZNF598, ZNF174, ARHGEF26, VRK3, PAQR4, KASH5, TNK2, PAX7, SNRPD3, STX10, ETHE1, GRM7, SLC35E4, GLTP, HCFC1R1, SGSH, FLYWCH1, IQCC, ODAM, FAR1, NXPH4, NME3, CPLX4, PISD, CLASRP, IL6, MRI1, CCDC154, ABAT, IRF3, EME2, PRKCI, ZNF200, YJU2B, PABPN1L, ORMDL1, GPNMB, GFY, PGP, LMF1, GTF3C6, TRIM28, CBFA2T3, METRN, NUP42, HS3ST6, CLDN9, CENPP, SHMT2, IL1B, POU2F2, PRMT1, ZNF304, SELENOT, SLX4, SLC38A10, TSKS, DHX36, MED25, ANKRD50, BNC2, HES4, ADM5, NOSIP, CNDP2, RPF2, SRL, IL33R, TRPM6, TXLNA, NARF, SMN1, IGFALS, TFAP4, NTRK3, PTPRD, GSK3A, TSPAN4, KREMEN2, TBX19, KCNMA1, ZNF407, TTLL7, TRAP1, KIF9, MZF1, ECI1, DMXL1, TRMT11, SF3A1, PLAUR, CELF6, CHMP2A, PKMYT1, CD79A, HES5, DPH6, FZD1, NPW, BICDL2, CEP131, RRAS, TRA2B, ARHGEF10L, ELOB, ANO9, GIT2, ZNF213, REV3L, SPRED1, TMEM41B, FBXL16, NMRK1
Column: 12864_2025_12273_MOESM2_ESM.xlsx-Table_S7-Unnamed_3

Paper: PMC12648895
